Paper: PMC11160891
Source: Rummagene, which extracts columns of genes from supplementary tables. Genes are given as human symbols even where the study used another organism, and not in the table's order.

Column: nihpp-2024.05.30.24308215v1.nxml-Table_2-Protein_Name
Genes (5): C3, SERPINA1, SERPINA6, SERPINC1, SERPIND1
